Paper: PMC5506088
Source: Rummagene, which extracts columns of genes from supplementary tables. Genes are given as human symbols even where the study used another organism, and not in the table's order.

Column: fimmu-08-00808.nxml--Gene; fimmu-08-00808.nxml--Mutation_gene
Caption: Characteristics of patients included in our study (n = 1**3**)  Lymphocyte subset for patients included in our study (n = 131)IL2RGIL7RJAK3RAG1RFXANKADADCLRE1CRAG2
Genes (8): ADA DCLRE1C IL2RG IL7R JAK3 RAG1 RAG2 RFXANK
